Paper: PMC12185968
Gene lists read by software from the paper's tables and supplementary files (Rummagene). Names were converted to human gene symbols, whatever the organism studied; row order is not kept.

Column: db241103.nxml-Table_1-Nearest_gene
Genes (32): ANAPC1, ARL15, CACNA1S, CDKN2C, COBLL1, DLG1, EBF1, EYA2, FBLIM1, FGF9, FTO, FZD8, IRS1, KLF5, MTMR3, NYAP2, PDE3A, PDGFC, PEPD, PIGU, PNPLA3, POLD3, RAI1, RASIP1, RIMS2, RSPO3, SLC12A2, SLC30A5, SPRY2, TM6SF2, VEGFA, ZC3H11B
